Paper: PMC9643508 (part 1 of 2)
Gene lists read by software from the paper's tables and supplementary files (Rummagene). Names were converted to human gene symbols, whatever the organism studied; row order is not kept.

Column: 41467_2022_34413_MOESM5_ESM.xlsx-Supp_Data_10-Unnamed_1
Caption: also exhibit area-specificity in Stereo-seq data (42 genes in PFC, P = 5.13 × **10**)  Supplementary Data 10 - 12
Genes (159): AK5, ANK1, ANO3, ASIC2, ATP1B1, ATP2B2, BCL11A, BLTP1, CA10, CACNA1E, CACNB2, CADPS2, CAMK2D, CAMK2N1, CAMTA1, CBLN2, CCDC136, CDH2, CDK19, CELF4, CHSY3, CLSTN2, CNTN6, CNTNAP2, COL12A1, COL25A1, CPNE4, CRPPA, CSGALNACT1, CTNNA3, CTTNBP2, CUX1, DCC, DMD, DOK5, DPP10, DPP4, ECE2, EDIL3, EPB41, EPHA6, EPHB6, ESRRG, FAP, FGF13, FRMD4A, FSTL1, GABRB1, GALNT18, GALNTL6, GLRA3, GPCPD1, GPR155, GRIA1, GRID2, GULP1, HIVEP2, HPSE2, IL1RAPL2, ITPR2, JPH1, KAZN, KCNAB1, KCNB2, KCNC2, KCNH8, KCNIP4, KCNQ5, KCTD8, KHDRBS2, KIRREL3, KLHL32, LAMA4, LARGE1, LHFPL6, LMO3, LMO4, LRRTM3, LRRTM4, MAN2A1, MAP3K5, MEF2A, MEIS2, MET, MKX, MSRB3, NCALD, NCAM2, NDST3, NECAB1, NEFM, NEGR1, NKAIN2, NPAS3, NR2F1, NRXN3, OLFM3, PCDH17, PDE1A, PDE4D, PDE9A, PHYHIPL, PID1, PLD5, PPIP5K2, PPP3CA, PRKACB, PRKCG, PSME4, PTPRR, PTPRZ1, RASA1, RASGRF2, RASSF6, RHOBTB3, ROBO1, ROBO2, RORB, RSPO2, SATB1, SEMA6D, SEZ6L, SGCG, SHISA9, SLC17A6, SLC24A2, SLC38A11, SLIT1, SLIT3, SNTG1, SNTG2, SOX5, SPARCL1, SPOCK1, SPOCK3, SPON1, ST8SIA4, STAMBPL1, STARD13, SULF2, SYN2, SYT1, TENM2, TFDP2, TIAM1, TMEFF2, TMOD1, TMSB10, TMTC1, TNNT2, TPD52L1, TRPC3, TSHZ1, TSHZ3, VAV3, ZFPM2, ZNF385B, ZNF462, ZNF804B

Column: 41467_2022_34413_MOESM5_ESM.xlsx-Supp_Data_11-Unnamed_2
Caption: also exhibit area-specificity in Stereo-seq data (42 genes in PFC, P = 5.13 × **10**)  Supplementary Data 10 - 12
Genes (1080): AAR2, AASS, ABAT, ABCC5, ABCC8, ABCD2, ABHD12B, ABHD2, ACACB, ACAN, ACAP3, ACHE, ACSF2, ACSL6, ACVR2A, ADAM12, ADAM19, ADAM23, ADAMTS10, ADAMTS17, ADARB1, ADARB2, ADCY8, ADCYAP1R1, ADGRA1, ADGRB1, ADGRB2, ADGRB3, ADGRG1, ADGRL3, ADRA1A, AFAP1, AFAP1L2, AGAP2, AGFG1, AGRN, AKAP12, AKAP13, AKR1E2, AKT2, AKT3, ALDH1A3, ALDH1L1, ALDH2, ALPL, AMPH, AMZ1, ANGEL1, ANKDD1B, ANKRD55, ANKS1B, ANO5, ANO6, ANTXR1, ANXA6, APBA2, APC2, APCDD1, APH1B, APLP2, APOD, APOE, ARAP3, ARC, ARHGAP10, ARHGAP12, ARHGAP20, ARHGAP24, ARHGAP31, ARHGAP42, ARHGEF10L, ARHGEF12, ARHGEF19, ARHGEF26, ARHGEF40, ARHGEF6, ARID3A, ARID5A, ARMH4, ARNT2, ARX, ASAP1, ASAP3, ASB3, ASCL1, ASIC1, ASIC4, ASRGL1, ASTN1, ASTN2, ATCAY, ATOH8, ATP13A4, ATP13A5, ATP1A4, ATP1B2, ATP23, ATP2B4, ATP7B, ATP8B2, ATRNL1, ATXN10, AXIN2, B3GAT2, B4GALT6, BAALC, BAIAP3, BBS2, BCAN, BCL6, BCR, BEND6, BIRC7, BMP2, BMP4, BMP7, BRINP2, BRINP3, BSCL2, BTBD17, BTG2, BTNL9, C17orf67, C1QL1, C1QL2, C2orf72, C2orf80, C3orf70, CA10, CA12, CA8, CACHD1, CACNB4, CACNG2, CACNG4, CACNG7, CACNG8, CADPS, CALCRL, CAMK1D, CAMK2G, CAMK4, CAMSAP2, CAMTA1, CAPN2, CAPN5, CAPRIN2, CASKIN1, CCDC136, CCDC180, CCDC50, CCDC88C, CCND1, CCND2, CCNG2, CCNI2, CD8A, CDC14A, CDH1, CDH10, CDH3, CDH6, CDK14, CDK2AP1, CDO1, CEP41, CEP57L1, CEP85L, CERS6, CGNL1, CHAD, CHD3, CHD6, CHD9, CHDH, CHKA, CHL1, CHST11, CHST15, CHST9, CIBAR1, CLASP1, CLSTN1, CMIP, CMTM3, CMYA5, CNOT12, CNTFR, CNTN1, COL11A1, COL12A1, COL16A1, COL18A1, COL20A1, COL27A1, COL4A1, COL4A2, COL4A3, COL5A1, COL5A3, COL9A1, COL9A3, COLEC11, COTL1, CPA4, CPE, CPEB4, CPNE7, CRACD, CRB1, CREB3L1, CRIPT, CRISPLD1, CRMP1, CSMD1, CSPG4, CSPG5, CST3, CTDSPL, CTHRC1, CTNND2, CTSC, CTTNBP2NL, CXXC4, CYP27C1, DAB1, DAB2, DAB2IP, DACT2, DAG1, DBN1, DBX2, DCBLD1, DCLK2, DCX, DDAH1, DDAH2, DENND1A, DENND2A, DENND2B, DENND3, DGCR2, DGKB, DGKG, DIAPH1, DIAPH3, DISC1, DISP3, DLG5, DLGAP1, DMXL2, DNM1, DOK6, DPF1, DPP6, DPYSL3, DSC2, DSC3, DSCAM, DTX1, DUSP6, DYRK2, DZIP1, ECHDC2, EDNRB, EFCC1, EFNB3, EGFR, EGR1, EHBP1, EHD3, EHD4, EIF2AK2, EIF2AK4, EIF2B3, ELAVL1, ELAVL4, ELMOD1, EMID1, EMP2, EMX2, ENTREP1, ENTREP2, EPAS1, EPB41L4B, EPHA5, EPHB1, EPHB3, EPN2, ERC1, ERICH3, ETS1, ETV1, ETV5, ETV6, EVL, EXOSC10, EXT1, EYA2, F3, FABP7, FADS2, FAM114A1, FAM184A, FAM184B, FAM222B, FAM78B, FAM89A, FARP1, FAT3, FBLN2, FBN2, FBN3, FBXO16, FCGRT, FCHSD2, FER1L5, FERMT1, FGF10, FGF14, FGF2, FGF9, FGFR1, FHL3, FHOD1, FHOD3, FIGN, FIP1L1, FKBP10, FKBP6, FKBP9, FMN2, FMNL3, FNBP1L, FNDC3B, FNDC5, FOS, FOXG1, FOXN3, FOXP4, FRAS1, FREM1, FRMD6, FRMPD1, FRRS1L, FXYD6, FZD3, FZD6, FZD9, GABRB1, GAD1, GAL3ST4, GALNT10, GALNT16, GALNT2, GALNT3, GALNT7, GAN, GAREM2, GASK1A, GBF1, GCGR, GCOM1, GDF11, GFPT2, GFRA1, GFRA2, GHR, GLDC, GLIS2, GLIS3, GLRX, GNB5, GNG12, GNG2, GNPTAB, GP1BB, GPC1, GPC2, GPC6, GPCPD1, GPD1L, GPM6A, GPNMB, GPR139, GPR156, GPR158, GPR162, GPR17, GPR176, GPR37L1, GPSM1, GPSM2, GRAMD1B, GRAMD2B, GRIA3, GRID2, GRIK1, GRIK2, GRIK3, GRIK4, GRIK5, GRIN2C, GRIN2D, GRM5, GSAP, GSDMD, GSDME, GSE1, GSG1L, GUCY1A1, GUCY1A2, HAAO, HAP1, HAPLN1, HAPLN3, HAS2, HDIP1, HECTD2, HELZ, HERC1, HES1, HEY1, HLF, HMG20A, HOMER1, HS6ST3, HSF5, HSPA4L, HTRA1, HUNK, ICA1, IDH2, IFFO2, IGDCC3, IGDCC4, IGFBPL1, IGSF21, IGSF9B, IL17RB, IL17RC, IL1RAP, IL20RA, IL4R, ILDR2, INHBA, INHBB, INKA2, INPPL1, INTS10, ITGA9, ITIH5, ITM2C, JAM2, JAZF1, KANK1, KAT2A, KAT2B, KCND2, KCND3, KCNH2, KCNIP1, KCNIP3, KCNJ16, KCNJ3, KCNK3, KCNK9, KCNN2, KCNQ2, KCNQ3, KCTD15, KCTD16, KHDRBS2, KHDRBS3, KIAA1217, KIAA1549, KIF13A, KIF19, KIF26B, KIF3A, KIF3C, KIF5C, KIFAP3, KLF12, KLHDC10, KLHL23, KLHL7, KY, LAMA4, LAMC1, LAPTM4A, LASP1, LBH, LCN9, LEMD2, LGI1, LGR5, LHFPL3, LHFPL6, LIMA1, LIMD1, LIMS2, LINGO1, LITAF, LMNB1, LMO1, LMO2, LMO3, LNX1, LPIN1, LPP, LRP1, LRP1B, LRP3, LRP8, LRPAP1, LRRC4, LRRC4B, LRRC74A, LRRK1, LRRK2, LRRTM1, LRRTM4, LRTM2, LTBP1, LUZP2, LY6H, LYPD1, MACF1, MACROH2A2, MAGI3, MAML2, MAP2, MAP3K1, MAP3K15, MAP3K5, MARK1, MASP1, MAST2, MB21D2, MCF2L, ME1, ME3, MEAK7, MED12L, MEGF11, MEIS3, MEST, MEX3B, MFF, MFGE8, MGLL, MGME1, MKRN2, MLN, MMD2, MMP15, MMP16, MN1, MOB1B, MOGAT1, MOV10, MPP3, MPPED2, MPZL1, MRAP2, MRAS, MRTFB, MSI1, MSI2, MTA1, MTCH2, MTHFD1L, MTMR7, MTOR, MTSS1, MTSS2, MYCBPAP, MYEF2, MYH10, MYO10, MYO16, MYO5C, NALF1, NCALD, NCAN, NCEH1, NDRG2, NDUFAF5, NEBL, NECTIN1, NECTIN2, NECTIN3, NEDD9, NETO1, NETO2, NEU4, NFIB, NHERF1, NHSL1, NHSL2, NHSL3, NIN, NKAIN3, NKAIN4, NKD1, NKD2, NLGN1, NLGN2, NOL4, NOTCH1, NOTCH2, NOVA1, NPAS3, NPR2, NR0B1, NR2F1, NR3C2, NR4A1, NR6A1, NRCAM, NRG1, NRG2, NRM, NRP2, NRROS, NRXN1, NRXN2, NSG2, NSMAF, NSMF, NT5E, NTM, NTN1, NTNG1, NTRK2, NTRK3, NUDCD3, NUP210, NUP42, NXPH1, OBSL1, ODF2, OLFM2, OLIG2, OPCML, OPHN1, OR4Q2, OVOL2, OXTR, P2RX7, P3H3, P3H4, PACS1, PACSIN2, PALLD, PAPSS2, PARP11, PARP8, PARVA, PCDH10, PCDH15, PCDH19, PCMTD2, PCNX2, PCOLCE2, PCSK5, PCTP, PDE1A, PDE1C, PDE3B, PDE7B, PDE8B, PDE9A, PDGFC, PDGFRA, PDGFRB, PDIA6, PDK4, PDLIM5, PDPK1, PDPN, PDXK, PDZRN3, PDZRN4, PEAK1, PECR, PELI2, PER2, PGAP1, PHF21B, PHLDB2, PID1, PIGZ, PIK3R1, PITPNC1, PKDCC, PLA2G4C, PLAAT1, PLCE1, PLD5, PLEKHA2, PLEKHA6, PLG, PLPP4, PLPPR1, PMEPA1, POGLUT2, POGLUT3, POU2AF3, POU6F2, PPARGC1A, PPARGC1B, PPP1R14C, PPP1R17, PPP1R18, PPP3CB, PRCD, PREX2, PRG3, PRKCA, PRKCG, PRKG2, PRMT2IP, PROCA1, PROM1, PROZ, PRRX1, PRSS55, PRTG, PSD2, PSMA1, PTCH2, PTGR3, PTK7, PTPN14, PTPN5, PTPN9, PTPRE, PTPRG, PTPRJ, PTPRT, PTPRZ1, PXDC1, PXDN, PYGL, PYGO1, RAB20, RAB31, RAB34, RAB5A, RAD21L1, RAMP1, RAP1GAP, RAPGEF4, RAPH1, RARG, RASGRP1, RAVER2, RBBP8, RBFOX2, RBM20, RBMS1, RBP1, RCAN1, RCN1, RCN2, RDH11, REEP1, REV3L, RFTN1, RFX4, RGCC, RGMB, RGS12, RGS16, RGS7, RGS7BP, RGS8, RHBDF1, RHCG, RHOJ, RIMS2, RIN2, RNF112, RNF175, RNF213, RNF24, RNF43, ROR2, RORA, RPH3A, RPS6KA3, RSAD1, RSPRY1, RUNDC3B, RUNX1T1, S100A1, S100A13, SALL2, SALL3, SAMD4A, SAMHD1, SAPCD2, SATB1, SCD5, SCFD2, SCG3, SCN1A, SCN2A, SCN3A, SCN8A, SCRG1, SCRN1, SCUBE2, SCUBE3, SDC3, SDCCAG8, SEC14L2, SEL1L3, SEMA5B, SEMA6B, SEMA6C, SEPTIN3, SEPTIN6, SEPTIN8, SERPINE2, SESN2, SESN3, SEZ6, SEZ6L, SFRP4, SGIP1, SH2D4A, SH3BGRL2, SH3BP1, SH3RF1, SHC3, SHD, SHISA6, SHISA9, SIPA1L2, SIRPA, SIX4, SLC10A4, SLC12A8, SLC13A5, SLC16A14, SLC1A1, SLC1A2, SLC22A2, SLC22A3, SLC23A2, SLC24A3, SLC25A18, SLC25A25, SLC29A4, SLC2A13, SLC35F1, SLC38A3, SLC40A1, SLC41A2, SLC43A2, SLC44A5, SLC45A4, SLC4A10, SLC4A3, SLC4A4, SLC5A7, SLC6A1, SLC7A5, SLC8A3, SLC9A5, SLC9A7, SLITRK3, SLITRK4, SMAD1, SMAD3, SMAP2, SMARCA1, SMARCC1, SMARCD3, SMIM43, SMOC1, SMS, SMTN, SNRPN, SNTG1, SNX22, SNX25, SNX5, SORCS1, SORCS3, SOX13, SOX4, SOX5, SOX6, SOX7, SPARCL1, SPATA6, SPG7, SPINT2, SPIRE1, SPIRE2, SPRED2, SPRED3, SPRY4, SPSB4, SPTAN1, SRC, SRGAP3, ST6GAL1, ST6GAL2, ST7, ST8SIA1, STAG3, STIM1, STK32A, STX8, SULF2, SULT4A1, SUSD4, SUSD5, SWAP70, SYNC, SYNGR1, SYT13, SYT17, SYT3, SYT6, TACC2, TANC1, TANC2, TAOK3, TBC1D14, TBC1D8, TCEA3, TCF7L1, TCTN3, TDRD7, TEAD1, TEAD3, TENT5B, TEX9, TFPI, TGFA, THRB, THSD1, TIAM1, TIAM2, TIMP3, TIMP4, TLE3, TLN2, TMEM100, TMEM132C, TMEM132E, TMEM163, TMEM169, TMEM196, TMEM263, TMEM51, TMOD1, TMT1A, TNFAIP3, TNFRSF1A, TNFRSF21, TNK2, TNR, TNS1, TNS3, TOM1L1, TOX, TOX3, TP53, TPCN2, TPM2, TRAF3IP2, TRAF4, TRAK1, TRAM2, TRIB2, TRIM25, TRIM71, TRIM9, TRIO, TRIT1, TRPM3, TSC22D1, TSHZ1, TSHZ2, TSHZ3, TSPAN11, TSPAN12, TSPAN13, TSPAN3, TSPAN7, TSPYL2, TTC21B, TTC24, TTC28, TTC9, TUBB2A, TUBG2, TWSG1, UBE2O, UGDH, UHRF1, UNC80, UNG, USP24, USP3, USP43, UST, UTP6, VAT1L, VCAN, VEGFA, VSIR, VWA3B, VWA5A, VWC2, WASF3, WEE1, WLS, WNK3, WNT2B, WNT7A, WSCD1, WWC1, XKR4, XKR5, XPNPEP1, XPR1, XRCC4, XYLT1, ZBTB20, ZBTB7C, ZC3H7A, ZC3HAV1L, ZCCHC14, ZCCHC24, ZDHHC2, ZDHHC22, ZEB1, ZFP30, ZFP36L1, ZFR2, ZHX3, ZMAT3, ZMIZ1, ZMYM4, ZMYND8, ZNF124, ZNF154, ZNF181, ZNF197, ZNF219, ZNF395, ZNF423, ZNF462, ZNF516, ZNF521, ZNF544, ZNF550, ZNF559, ZNF586, ZNF618, ZNF697, ZNF708, ZNF711, ZNF736, ZNF749, ZNF772, ZNF804A, ZNF821, ZNF827, ZNF85, ZNRF3, ZSWIM6

Column: 41467_2022_34413_MOESM5_ESM.xlsx-Supp_Data_11-Unnamed_6
Caption: also exhibit area-specificity in Stereo-seq data (42 genes in PFC, P = 5.13 × **10**)  Supplementary Data 10 - 12
Genes (161): ABR, ACTN1, ADCY1, ADCY2, ADD2, ADGRL2, AFF3, AGBL4, AK5, ARHGAP26, ARHGAP35, ARHGAP44, ARHGEF25, ARMC9, ARRB1, ASIC2, ATP1A3, ATP2B1, ATP2B2, AZIN2, BCL11B, BICD1, BMERB1, BMPER, BOC, BSN, BTBD9, CACNB3, CAP2, CARMIL1, CD276, CDH22, CDKL1, CELF1, CELF2, CELF3, CELF4, CELF5, CHGB, CHSY3, CIT, CLEC5A, CLSTN3, CNNM1, CNTN5, CRTAC1, CYTH3, DLGAP2, DRC11, FMN1, FYN, GABBR2, GABRB2, GABRB3, GALNT14, GALNT17, GNB4, GRIA4, GRIN2A, GRIN2B, GRM7, HCN1, HECW1, HK1, HLCS, HMGCR, HTR2A, IPO9, ITSN1, JPH3, JPH4, KALRN, KCNB1, KCNMA1, KLRK1, KNDC1, LARGE1, LDB2, LDLRAD4, LGALSL, LHX2, LRRFIP1, LUC7L3, MAN1A1, MAP3K9, MAST1, MEF2C, MICALL2, MMP17, MYRIP, NDRG4, NREP, NRG3, NT5C1A, OLFM1, OSBPL10, PACSIN1, PCDH7, PCSK2, PDE10A, PDE1B, PDE4A, PGBD5, PITPNM2, PKP4, PLCB1, PLEKHA5, PLEKHO1, PLXNC1, PNPLA3, PRICKLE1, PRKAG2, PRKCB, PRKCE, PRR16, PTPRN2, PTPRO, RAB3C, RAP1GAP2, RAPGEFL1, RARB, RASGEF1B, RBFOX1, REEP2, RHBDL3, RHOBTB2, RIMBP2, RIPOR2, RNF144B, ROBO2, SARM1, SGSM2, SHANK1, SHANK2, SLC29A1, SLC37A1, SLC6A11, SLC8A1, SLIT1, SND1, SNX10, SPEG, STXBP5L, SV2A, SYBU, SYN1, SYN2, SYN3, SYT1, TAFA1, TARBP1, THY1, TMEM108, TMEM132D, TMEM63C, TRIB1, UBASH3B, UNC13A, UNC5D, VAV2, WNK2

Column: 41467_2022_34413_MOESM5_ESM.xlsx-Supp_Data_11-Unnamed_10
Caption: also exhibit area-specificity in Stereo-seq data (42 genes in PFC, P = 5.13 × **10**)  Supplementary Data 10 - 12
Genes (951): AARS1, ABCA2, ABCA8, ABCD3, ABCD4, ABHD17A, ABHD17B, ABHD3, ABHD6, ABTB2, ACER3, ACP7, ACSL1, ACSS2, ACTN4, ACVR1C, ACYP2, ADAM10, ADAMTS1, ADAMTS4, ADAP1, ADCY5, ADD1, ADGRG6, ADIPOR2, ADK, ADORA1, ADSS2, AFAP1L1, AFF1, AFMID, AGA, AGO2, AGPAT4, AGPS, AGTPBP1, AIF1L, AIFM1, AIG1, AKAP6, AKTIP, AMER2, AMN1, AMPD3, ANK2, ANK3, ANKH, ANKIB1, ANKRD12, ANKRD28, ANLN, ANXA4, ANXA9, AOPEP, AP1S2, AP3B1, APBB1, APLP1, APP, APPBP2, ARAP2, ARFGEF3, ARHGAP1, ARHGAP15, ARHGAP21, ARHGAP22, ARHGAP23, ARHGAP33, ARHGAP5, ARHGEF2, ARHGEF37, ARID1A, ARID4B, ARID5B, ARMC1, ARRDC2, ARSB, ASAH1, ASNSD1, ASPA, ATE1, ATG13, ATG4C, ATM, ATP11A, ATP1B1, ATP8A1, AUTS2, B3GAT1, B3GLCT, BACE1, BAIAP2, BCL2L1, BCO2, BEST1, BIN1, BNC2, BOK, BORCS5, BPNT2, BRF1, BSND, BTBD16, BZW2, C10orf143, C10orf90, C21orf91, C5orf63, C9orf85, CA14, CA2, CABCOCO1, CAMKMT, CAMSAP1, CAPN3, CARNS1, CASP6, CAST, CAVIN1, CAVIN4, CBR1, CBX7, CCDC110, CCDC122, CCDC150, CCDC82, CCDC88A, CCNE2, CCNY, CCP110, CD200, CD22, CD55, CD63, CDC20, CDC42SE2, CDH20, CDK17, CDK18, CDK19, CDK6, CDK8, CDR2L, CENPC, CEP104, CEP170, CEP295NL, CEP72, CEP85, CEP89, CERCAM, CERS2, CFAP43, CFL2, CHADL, CHN2, CHRAC1, CHST3, CINP, CISD1, CLASP2, CLASRP, CLCA1, CLCA2, CLCN2, CLDN11, CLDN15, CLDND1, CLIP4, CLMN, CLTA, CLUL1, CLYBL, CNDP1, CNKSR2, CNP, CNTN2, CNTRL, COBL, COL11A2, COL4A5, COL5A2, COL9A2, COLGALT2, COPA, COQ5, COX19, CPB1, CPEB2, CPM, CPNE2, CPOX, CPPED1, CRB2, CREB5, CRYAB, CRYBG3, CSF1, CSRP1, CSTB, CTBP2, CTTNBP2, CXXC5, CYB5R2, CYP2J2, CYP39A1, CYP7B1, CYTH1, DAAM2, DAZAP1, DBNDD2, DCC, DCLRE1C, DDX3X, DDX4, DENND11, DENND4B, DENND5A, DEPTOR, DGKZ, DHCR24, DICER1, DIP2B, DIS3L2, DIXDC1, DLG1, DLG2, DNM2, DNM3, DNMT3A, DOCK1, DOCK5, DPY19L1, DPYSL2, DPYSL5, DSCAML1, DST, DTHD1, DTNBP1, DTX4, DUSP10, DUSP16, EDIL3, EEIG1, EFHD1, EFR3B, EFS, ELAPOR2, ELAVL3, ELF2, ELMO1, ELOVL1, ELOVL2, ELOVL5, EMILIN2, ENDOD1, ENDOU, ENO4, ENOSF1, ENOX1, ENPP2, EPB41L2, EPB41L3, EPB41L4A, EPHX1, EPS15, ERAP1, ERBB3, ERBIN, ERICH1, ERMN, ERRFI1, EVA1C, EVI2A, EXOC2, EXOC6B, EYA4, EZH1, FA2H, FAAH, FAM107B, FAM120B, FAM124A, FAM13B, FAM13C, FAM171A1, FAM178B, FAM241A, FAM53B, FANCB, FANCE, FAR1, FARP2, FAT4, FAXDC2, FBXO25, FBXO32, FCHO1, FEM1C, FEZ1, FGD4, FGFR2, FIS1, FLII, FLNB, FMNL2, FNBP1, FNIP1, FNIP2, FOLH1, FOXN2, FOXO1, FOXP1, FRMD4B, FRMD5, FRY, FRYL, FSCN1, FSD1L, FTH1, FTL, FTO, FUT8, GAB1, GAB2, GALNT1, GALNT15, GALNT5, GALNT6, GAMT, GANC, GARNL3, GAS7, GATM, GCA, GCLC, GCSAM, GEMIN8, GET4, GINS4, GIT1, GK5, GLDN, GLUL, GMCL1, GNG7, GNG8, GOLGA4, GOLGA7, GPD1, GPM6B, GPR107, GPR37, GPRC5B, GRB10, GREB1, GRIP1, GRK4, GRM3, GSS, GSTO1, GTF2F2, HAPLN2, HBP1, HDLBP, HECW2, HELB, HEPACAM, HHATL, HHIP, HID1, HIP1R, HIPK2, HMOX2, HNRNPA2B1, HNRNPU, HOOK3, HOXB5, HPF1, HPN, HSD11B1, HSP90AA1, HTATIP2, HYCC1, HYDIN, IBTK, IFTAP, IGSF10, IGSF11, IGSF8, IL1RAPL1, INF2, INIP, INSIG1, IPO13, IQCJ-SCHIP1, IQGAP1, IQSEC1, IRAK2, IRAK4, IRF2BP2, ISM1, ISOC1, ITCH, ITGA1, ITGA2, ITGB5, ITPK1, ITPR1, JAKMIP3, JOSD2, JUP, KANSL1, KAT8, KCNH8, KCNJ2, KCNK1, KCNK10, KCTD2, KCTD4, KCTD7, KDM4C, KDM6A, KIF13B, KIF1A, KIF1B, KIF6, KIFC3, KIRREL3, KLF11, KLF7, KLF9, KLHL32, KLHL4, KLK6, KRT76, L3MBTL2, LAMC3, LAMP2, LANCL1, LAP3, LARP6, LCP1, LDB3, LGI3, LGI4, LIMCH1, LIMS1, LIPA, LIPE, LLGL1, LMBRD1, LMTK1, LNPEP, LPAR1, LPCAT2, LPCAT3, LPGAT1, LRIG1, LRRC1, LRRC63, LRRC8C, LRRFIP2, LZTS2, MAG, MAGI2, MAML3, MAN2A1, MAP2K5, MAP3K11, MAP4K4, MAP4K5, MAP6D1, MAP7, MAP7D1, MAPK8IP1, MAPK8IP3, MAPKBP1, MAPRE2, MAST3, MAST4, MAT2A, MBLAC2, MBNL1, MBNL2, MBOAT2, MBP, MCUB, MEGF10, MEGF9, MEIS1, MEIS2, MESD, METTL16, MFAP3L, MFSD6, MGAT4A, MICALL1, MINDY1, MINK1, MITF, MLPH, MOB3B, MOBP, MOG, MOSPD2, MPDZ, MPP2, MSANTD3-TMEFF1, MTMR10, MTMR2, MTMR6, MTURN, MTUS1, MUSK, MVB12B, MYBPHL, MYH7B, MYLIP, MYO1D, MYO1E, MYO5A, MYO9B, MYRF, NCAM1, NCKAP5L, NCOA6, NCOA7, NDE1, NDST1, NDUFS7, NEDD4L, NEK4, NENF, NFE2L2, NFE2L3, NFIX, NIPA1, NIPAL4, NKAIN2, NKX6-2, NLN, NOL4L, NPC1, NPC2, NPY, NRBP2, NUAK1, NUP214, NXPE3, OLAH, OPALIN, ORC2, OSBP2, OSBPL1A, OSGIN1, OTOP1, OTUB1, OTUD7B, OVCH1, PACC1, PACS2, PADI2, PAFAH1B2, PAIP2B, PAK2, PAK4, PAK5, PALM2AKAP2, PARD3B, PARP3, PCBP4, PCGF5, PCYT1B, PCYT2, PDE4B, PDE8A, PDGFA, PDGFRL, PDLIM3, PEA15, PEX11G, PEX5L, PGAP2, PHLPP1, PI4K2A, PIAS4, PICALM, PICK1, PIGA, PIGT, PIGU, PIK3C2B, PIK3C3, PIP4K2A, PIR, PLAAT3, PLCL1, PLD1, PLEKHA1, PLEKHB1, PLEKHG3, PLEKHH1, PLEKHM2, PLLP, PLP1, PLS3, PLXNB1, PLXNB3, POLA2, POLE4, POLR2F, POLR3G, PPA1, PPM1H, PPM1K, PPP1R10, PPP1R14A, PPP1R16B, PPP1R21, PPP2R3A, PRAG1, PRDX1, PRIMA1, PRKCQ, PRKCSH, PRKD1, PRMT2, PROX1, PRR5L, PRRG1, PRUNE2, PRXL2A, PSEN1, PTBP2, PTGDS, PTK2, PTP4A2, PTPDC1, PTPN11, PTPRD, PTPRK, PUF60, PXK, QDPR, RAB11FIP4, RAB30, RAB33A, RAB40B, RALGAPA2, RALGDS, RALGPS1, RALYL, RANGAP1, RAPGEF3, RAPGEF5, RASGRP3, RASL11A, RASSF2, RASSF3, RASSF8, RBL2, RBPJ, RCAN2, RECQL5, REEP3, RELN, RELT, RERE, RETREG1, RFFL, RGL1, RGS13, RGS3, RHBDD1, RHBDL2, RHOBTB1, RHOU, RICTOR, RIF1, RILPL1, RMC1, RNF125, RNF13, RNF130, RNF141, RNF216, RNF220, RNH1, ROGDI, RPA2, RPS6KA1, RPS6KA2, RSRP1, RTN4, RUBCNL, RYBP, S100B, SALL1, SAMD5, SAMD8, SCARB1, SCARB2, SCD, SCG5, SCN1B, SCOC, SEC14L1, SEC14L5, SEMA4C, SEMA4D, SEMA6A, SEMA6D, SEMA7A, SERPINI1, SFT2D1, SGK2, SGK3, SGTA, SH3GL3, SH3PXD2A, SH3TC2, SHF, SHROOM4, SHTN1, SIK3, SIRT2, SLAIN1, SLC12A2, SLC13A3, SLC16A1, SLC17A3, SLC20A2, SLC22A15, SLC22A23, SLC24A2, SLC25A13, SLC27A1, SLC2A10, SLC2A12, SLC30A4, SLC31A2, SLC35D2, SLC35E4, SLC38A2, SLC38A9, SLC44A1, SLC45A3, SLC48A1, SLC4A8, SLC5A11, SLC6A6, SLC7A11, SLC7A14, SLCO1A2, SLCO3A1, SLK, SMARCA5, SMC4, SMIM5, SMIM7, SMPD1, SMURF1, SNX1, SNX29, SNX30, SNX6, SNX8, SNX9, SOBP, SORBS3, SORT1, SPAG9, SPART, SPCS2, SPECC1, SPEN, SPNS2, SPOCK3, SPP1, SPPL3, SPSB1, SPTBN1, SPTLC2, SRCIN1, SREBF1, SRP54, SRPK2, SSH2, ST18, ST3GAL4, ST3GAL5, ST3GAL6, STARD13, STARD3, STK39, STMN1, STMN4, STOX2, STRN, STXBP3, SUCO, SUN1, SVEP1, SWT1, SYNE3, SYNJ2, SYNM, SYT9, SZT2, TALDO1, TANGO2, TARS3, TATDN1, TBC1D10B, TBC1D12, TBC1D22A, TBCB, TCAP, TCF12, TCP11L2, TECR, TERF2IP, TESK2, TF, TFEB, TGIF1, THTPA, TIE1, TIMP2, TJAP1, TJP1, TJP2, TK1, TKT, TLE4, TLL2, TMC6, TMC7, TMCC2, TMCC3, TMEFF2, TMEM123, TMEM128, TMEM144, TMEM235, TMEM26, TMEM53, TMEM63A, TMEM87A, TMEM87B, TMEM98, TMPRSS5, TMTC1, TMTC2, TMTC4, TNS2, TPPP, TPPP3, TPRN, TRAPPC9, TREH, TRIM2, TRIM36, TRIM59, TRIM62, TRPC4AP, TRPM1, TRPM6, TRPM8, TRPV1, TRPV3, TRUB2, TSC2, TSC22D4, TSGA10, TSLIG1, TSPAN15, TSPAN5, TTC23L, TTL, TTLL7, TTYH1, TTYH2, TUBA1B, TUBA1C, TULP3, TULP4, TXNIP, TYMS, TYRO3, TYW5, UBE2F, UBE2G1, UBE2R2, UBE4B, UBL3, UBP1, UGT8, UNC5B, UNC5C, UPK1B, URM1, USP14, USP30, USP31, USP45, USP47, USP6NL, USP9X, VLDLR, VMP1, VPS35L, VPS50, VPS51, VRK2, VXN, WASHC5, WDFY1, WDFY2, WDR20, WDR44, WDR5, WDR62, WIPF1, WNK1, WSB1, WWP1, YEATS2, ZBTB17, ZBTB38, ZBTB47, ZBTB7B, ZCCHC7, ZDHHC14, ZDHHC20, ZDHHC9, ZEB2, ZFP62, ZFPL1, ZFYVE16, ZKSCAN1, ZNF146, ZNF24, ZNF276, ZNF277, ZNF32, ZNF397, ZNF536, ZNF652, ZZEF1
